Source: Rummagene, which extracts columns of genes from supplementary tables. Genes are given as human symbols even where the study used another organism, and not in the table's order.

Genes (82): KMT2D, CIITA, SOCS1, NFKBIE, IRF8, LTB, SPEN, BTG1, IKBKB, RB1, NOTCH1, NSD2, FBXO11, RRAGC, ATRX, KLF2, CHD2, DUSP2, NFKBIA, MED12, CELSR3, CREBBP, RIPK1, EGR2, POT1, XPO1, FOXO1, ZNF292, PTPRD, TNFAIP3, TET2, SYK, ID3, MAP3K14, CD58, ZMYM3, RASSF1, FAS, KMT2C, CARD11, MGA, CCND3, B2M, ARID1A, PTPN1, BCL7A, P2RY8, IKZF3, STAT6, ITPKB, TCF3, MCL1, H1-4, SMARCA4, TRAF3, CSF2RB, DAZAP1, NOTCH2, EP300, CD79B, CXCR4, HNRNPH1, IRF4, CDKN1B, PLCG2, FGFR2, ATM, PCBP1, DDX3X, DTX1, EZH2, TP53, RPS15, GADD45B, IGLL5, IRF2BP2, ZNF217, H1-2, BCL2, MYC, IL4R, GNA13
Column: 428_2023_3550_MOESM4_ESM.xlsx-ALL_SAMPLES-Unnamed_4
Caption: a diagnosis of GZL. The following had histologic and immunophenotypic features consistent with GZL: **1**  Supplementary file4 (XLSX 59 KB)

Genes (9): EZH2, NOTCH2, SF3B1, POT1, MUC16, NOTCH1, NRAS, RBMX, PTPRD
Column: 428_2023_3550_MOESM1_ESM.docx-0-Hotspots
Caption: Supplementary file1 (DOCX 25 KB)

Genes (9): TBL1XR1, EBF1, MPEG1, NSD2, TRRAP, SWAP70, FAS, XPO1, UBR5
Column: 428_2023_3550_MOESM1_ESM.docx-0-Hotspots_1
Caption: Supplementary file1 (DOCX 25 KB)

Genes (9): ARID1A, BCL7A, ATM, B2M, BCOR, ATRX, ASXL1, BCL2, BCL6
Column: 428_2023_3550_MOESM1_ESM.docx-0-All_Coding_Regions
Caption: Supplementary file1 (DOCX 25 KB)

Genes (9): BTG1, BIRC3, BTK, CARD11, CD36, BRAF, CCND3, CCND2, CCND1
Column: 428_2023_3550_MOESM1_ESM.docx-0-All_Coding_Regions_1
Caption: Supplementary file1 (DOCX 25 KB)

Genes (9): CD37, CDKN2A, CD58, CD79A, CD79B, CD70, CDKN2B, CDKN1A, CDKN1B
Column: 428_2023_3550_MOESM1_ESM.docx-0-All_Coding_Regions_2
Caption: Supplementary file1 (DOCX 25 KB)

Genes (9): CHEK2, CXCR4, CSMD3, CSF2RB, CREBBP, CIITA, DDX3X, DTX1, CHD2
Column: 428_2023_3550_MOESM1_ESM.docx-0-All_Coding_Regions_3
Caption: Supplementary file1 (DOCX 25 KB)

Genes (9): EGR2, GADD45B, FGFR2, H1-2, FBXO11, FOXO1, EP300, FBXW7, GNA13
Column: 428_2023_3550_MOESM1_ESM.docx-0-All_Coding_Regions_4
Caption: Supplementary file1 (DOCX 25 KB)

Genes (9): IRAK1, IKZF3, ID3, H1-4, H3C2, IKBKB, IL4R, HVCN1, IGLL5
Column: 428_2023_3550_MOESM1_ESM.docx-0-All_Coding_Regions_5
Caption: Supplementary file1 (DOCX 25 KB)

Genes (9): KMT2D, KLHL6, KLF2, IRF2BP2, MAP2K1, KRAS, ITPKB, IRF4, IRF8
Column: 428_2023_3550_MOESM1_ESM.docx-0-All_Coding_Regions_6
Caption: Supplementary file1 (DOCX 25 KB)

Genes (9): MED12, MGA, MYD88, MYC, NFKBIA, NFKBIE, MS4A1, MEF2B, MAP3K14
Column: 428_2023_3550_MOESM1_ESM.docx-0-All_Coding_Regions_7
Caption: Supplementary file1 (DOCX 25 KB)

Genes (9): PRDM1, NXF1, PTPN1, PIM1, PCBP1, PAX5, PLCG2, PIK3CA, P2RY8
Column: 428_2023_3550_MOESM1_ESM.docx-0-All_Coding_Regions_8
Caption: Supplementary file1 (DOCX 25 KB)

Genes (8): S1PR2, RPS15, RB1, RRAGC, PTPN11, SAMHD1, RIPK1, RBM38
Column: 428_2023_3550_MOESM1_ESM.docx-0-All_Coding_Regions_9
Caption: Supplementary file1 (DOCX 25 KB)

Genes (9): TCF3, TET2, SETD2, SOCS1, STAT3, SPI1, STAT6, SPEN, SIN3A
Column: 428_2023_3550_MOESM1_ESM.docx-0-All_Coding_Regions_10
Caption: Supplementary file1 (DOCX 25 KB)

Genes (9): TNFRSF14, ZNF217, NFKBIZ, TRAF3, ZNF292, TNFAIP3, TRAF2, ZMYM3, TP53
Column: 428_2023_3550_MOESM1_ESM.docx-0-All_Coding_Regions_11
Caption: Supplementary file1 (DOCX 25 KB)

Genes (8): KMT2C, SMARCA4, MCL1, LTB, NFKBIL1, DUSP2, RELA, EWSR1
Column: 428_2023_3550_MOESM1_ESM.docx-0-All_Coding_Regions_12
Caption: Supplementary file1 (DOCX 25 KB)

Genes (7): DAZAP1, PPM1D, HNRNPH1, BAX, PMAIP1, CELSR3, SYK
Column: 428_2023_3550_MOESM1_ESM.docx-0-All_Coding_Regions_13
Caption: Supplementary file1 (DOCX 25 KB)

Paper: PMC10700426
